Source: Rummagene, which extracts columns of genes from supplementary tables. Genes are given as human symbols even where the study used another organism, and not in the table's order.

Genes (8): BDNF KIDINS220 NGF NGFR NTF3 NTRK1 NTRK3 TRIO
Column: v1.xml-Table_4-Gene

Paper: PMC4591185
